Paper: PMC10994244 (part 6 of 6)
Gene lists read by software from the paper's tables and supplementary files (Rummagene). Names were converted to human gene symbols, whatever the organism studied; row order is not kept.

Column: MOL2-18-866-s001.xlsx-Meso56-Symbol
Genes (2460): A2M, AASS, ABCA1, ABCA2, ABCA3, ABCA7, ABCB1, ABCB6, ABCG2, ABHD12, ABHD17C, ABHD6, ABHD8, ABI3BP, ABLIM3, ABR, ABTB2, ABTB3, ACAD10, ACAT2, ACBD3, ACHE, ACKR3, ACOT1, ACOX2, ACSF2, ACSL5, ACTA2, ACTBL2, ACTL6A, ACYP2, ADAM12, ADAM23, ADAMTS10, ADAMTS15, ADAMTS2, ADAMTS3, ADAMTS5, ADAMTS6, ADAMTSL4, ADAMTSL5, ADAP1, ADCY9, ADD2, ADGRB2, ADGRD1, ADGRG1, ADGRG6, ADGRL1, ADM, ADM2, ADORA1, AFF1, AFF3, AFG2A, AFMID, AGER, AGPAT5, AGTRAP, AHCYL2, AIF1L, AJAP1, AK3, AK4, AK5, AKAP13, AKAP6, AKAP8, AKR1B1, ALCAM, ALDH16A1, ALDH1A3, ALDH3B1, ALDH6A1, ALDOC, ALG10, ALG10B, ALKAL2, ALMS1, ALPK3, ALYREF, AMD1, AMER1, AMH, AMIGO1, AMMECR1, AMPD3, ANGPTL4, ANK2, ANKLE1, ANKRD1, ANKRD29, ANLN, ANP32A, ANP32B, ANP32E, AOX1, APBA1, APH1B, APLN, APLP1, APLP2, APOBEC3B, APOL1, APP, AQP1, ARHGAP10, ARHGAP11A, ARHGAP11B, ARHGAP28, ARHGAP31, ARHGAP32, ARHGAP33, ARHGAP8, ARHGDIG, ARHGEF1, ARHGEF25, ARHGEF26, ARHGEF3, ARHGEF4, ARHGEF6, ARID2, ARL1, ARL13B, ARL4C, ARL5B, ARL6IP5, ARL6IP6, ARMC6, ARMCX2, ARMCX3, ARPC1B, ARRB1, ARRDC4, ARSB, ARSG, ART4, ASAH1, ASB16, ASF1A, ASF1B, ASMTL, ASPM, ASS1, ATAD1, ATAD2, ATAD5, ATF6, ATF7IP2, ATG2A, ATG7, ATOH8, ATOSA, ATOSB, ATP10A, ATP11B, ATP11C, ATP1A2, ATP1A3, ATP2B1, ATP2B4, ATP6AP1, ATP6AP2, ATP6V1A, ATP6V1F, ATP8A2, ATRIP, AURKA, AURKB, AURKC, AXL, B3GAT3, B3GNT5, B4GALNT1, B4GALNT3, B4GALT1, BACH2, BAMBI, BARD1, BAZ1A, BBC3, BBOF1, BBS4, BCAS3, BCAT1, BCHE, BCL2L12, BCL2L13, BCL2L2-PABPN1, BCL7C, BCLAF1, BDH2, BDKRB2, BEAN1, BEST1, BEX2, BEX4, BGN, BHLHE40, BHMT2, BICC1, BICDL1, BID, BIRC3, BIRC5, BLM, BMP1, BMP2K, BOC, BOLA1, BOP1, BORA, BPGM, BRCA1, BRCA2, BRD8, BRI3BP, BRIP1, BSN, BTG1, BTG2, BTN2A2, BTN3A1, BUB1, BUB1B, BUB3, BUD13, BYSL, C1QBP, C1QL1, C1QTNF1, C1QTNF5, C1S, C2CD2, C2CD3, C2CD5, C3, C4A, C4B, C4BPB, CA11, CACNA1C, CACNA1H, CACNA2D2, CACYBP, CALB2, CALCOCO1, CALD1, CALHM5, CAMK1D, CAMK2A, CAMK2N1, CAMK4, CAMLG, CAMSAP3, CAND2, CAPN15, CAPN5, CAPN6, CARD11, CASP2, CAVIN3, CBR3, CBX2, CBX7, CCDC138, CCDC15, CCDC150, CCDC152, CCDC200, CCDC34, CCDC68, CCDC69, CCDC71L, CCDC81, CCDC88A, CCDC88B, CCL2, CCN5, CCNA1, CCNA2, CCNB1, CCNB2, CCND2, CCNDBP1, CCNE2, CCNF, CCNG1, CCNH, CCNI2, CCP110, CCPG1, CCR10, CCT2, CCT5, CD14, CD151, CD163L1, CD200, CD22, CD274, CD276, CD34, CD44, CD47, CD59, CD68, CD70, CD74, CD82, CD99L2, CDC20, CDC25A, CDC25B, CDC25C, CDC42EP5, CDC45, CDC6, CDC7, CDCA2, CDCA3, CDCA4, CDCA5, CDCA7, CDCA7L, CDCA8, CDH11, CDH6, CDH8, CDK1, CDK18, CDK2, CDKAL1, CDKN1A, CDKN2B, CDKN2C, CDKN3, CDRT4, CDT1, CEACAM1, CELF6, CEMIP, CENPA, CENPE, CENPF, CENPH, CENPI, CENPK, CENPL, CENPM, CENPN, CENPO, CENPQ, CENPU, CENPV, CENPW, CENPX, CEP128, CEP135, CEP152, CEP162, CEP295NL, CEP55, CEP83, CEP85, CERCAM, CERS1, CERS4, CERT1, CFAP119, CFAP126, CFAP263, CFAP58, CFB, CFH, CFI, CFLAR, CGAS, CGN, CGREF1, CHAF1A, CHAF1B, CHAT, CHD5, CHDH, CHEK1, CHI3L1, CHMP4C, CHORDC1, CHP1, CHPF, CHRAC1, CHRDL1, CHRNA5, CHRNE, CHST15, CHTF18, CILK1, CIMAP3, CIMIP2A, CIP2A, CIT, CITED2, CKAP2, CKAP2L, CKS1B, CKS2, CLDN1, CLDN15, CLDN4, CLIC2, CLIC3, CLIC4, CLIC5, CLIP2, CLIP3, CLIP4, CLN6, CLN8, CLSPN, CLSTN2, CLU, CMC2, CMSS1, CNKSR3, CNOT10, CNOT6, CNOT9, CNRIP1, CNTLN, CNTNAP1, CNTRL, COA6, COA7, COBL, COG6, COL11A1, COL16A1, COL17A1, COL18A1, COL1A1, COL1A2, COL3A1, COL4A5, COL6A1, COL6A2, COLGALT2, COMMD4, COPS3, COPZ2, COQ10B, COQ2, CORO6, CORO7, COX19, COX20, CPA4, CPAP, CPE, CPEB4, CPNE2, CPQ, CPS1, CPSF6, CPVL, CPXM1, CREB3L1, CREB5, CREBRF, CREG1, CRELD1, CRISPLD1, CRISPLD2, CRLF3, CRMP1, CROT, CRYAB, CRYL1, CSE1L, CSF1, CSGALNACT1, CSKMT, CSRNP1, CSRNP3, CSTF2, CTCF, CTF1, CTPS1, CTSA, CTSB, CTSD, CTSF, CTSO, CWF19L1, CXCL1, CXCL16, CXXC1, CXXC5, CYB5A, CYB5R1, CYB5R2, CYB5R3, CYBRD1, CYFIP2, CYGB, CYLD, CYP1B1, CYP2U1, CYP4F11, CYRIA, DAP, DAPK2, DAPP1, DARS2, DAZAP1, DBF4, DBF4B, DBNDD1, DCAF1, DCAF10, DCAF15, DCBLD2, DCDC2, DCLK1, DCLK2, DCLRE1C, DCPH1, DDA1, DDIAS, DDIT4, DDR1, DDX11, DDX20, DDX39A, DDX46, DDX51, DDX60L, DEK, DENND4B, DENND5B, DEPDC1, DEPDC1B, DEPTOR, DERA, DGAT2, DGCR2, DGCR8, DHFR, DHRS3, DHX34, DHX9, DIAPH3, DIP2C, DISP1, DIXDC1, DKC1, DKK3, DLC1, DLG1, DLG4, DLGAP2, DLGAP5, DNA2, DNAAF1, DNAH11, DNAH5, DNAJB4, DNAJB9, DNAJC4, DNAJC9, DNASE1L1, DNASE2, DNMT1, DOT1L, DPP4, DPY19L1, DPY19L2, DPY19L3, DPYD, DRAM2, DRC11, DSC2, DSCC1, DSTYK, DTL, DTNA, DTX3, DTYMK, DUS3L, DUSP10, DUSP4, DYM, DYNC1I1, DYNC2I2, DYNLT3, DYSF, DZIP1L, E2F1, E2F2, E2F4, E2F7, E2F8, EBNA1BP2, ECE1, ECT2, EDRF1, EEF1A2, EEF1AKMT2, EEF1E1, EEF2KMT, EEIG1, EEIG2, EFNB2, EFTUD2, EGFL7, EGR1, EID3, EIF2AK3, EIF4A3, EIF4E3, ELAVL1, ELF3, ELFN1, ELFN2, ELMO3, ELOVL2, ELOVL6, ELOVL7, ELP2, EML1, EML2, EML4, EMP2, EMSY, ENDOD1, ENOSF1, ENPP4, ENPP5, ENTREP1, EPAS1, EPB41L1, EPB41L2, EPB41L5, EPDR1, EPHA4, EPHA5, EPHX1, EPPK1, ERCC6L, ERF, ERI1, ERMP1, ERN1, ERVMER34-1, ESCO2, ESPL1, ESRP2, ESYT3, ETFDH, ETV5, EVA1C, EVC, EVL, EXO1, EXOSC2, EXOSC3, EXOSC8, EXOSC9, EXTL1, EXTL3, EZH2, F2R, FABP5, FAM111A, FAM111B, FAM114A1, FAM120C, FAM131B, FAM149B1, FAM162A, FAM171A2, FAM171B, FAM174A, FAM174B, FAM180A, FAM216A, FAM229B, FAM234A, FAM3C, FAM43A, FANCA, FANCB, FANCC, FANCD2, FANCD2OS, FANCE, FANCG, FANCI, FANCL, FAP, FASTKD3, FAT3, FBL, FBLL1, FBLN1, FBLN2, FBLN5, FBLN7, FBN1, FBN2, FBXL16, FBXL20, FBXO2, FBXO32, FBXO44, FBXO5, FCGRT, FEN1, FERMT1, FES, FEZ1, FGF1, FHDC1, FHIT, FJX1, FKBP10, FKBP1A, FKBP5, FKBP9, FLNC, FLOT1, FLYWCH1, FMOD, FN1, FN3K, FNDC4, FOLR3, FOSL1, FOXD1, FOXF1, FOXL2NB, FOXM1, FOXO4, FOXRED1, FOXRED2, FRAS1, FRK, FRMPD4, FRY, FRYL, FSBP, FSTL3, FTCD, FTH1, FUBP1, FUCA1, FUS, FYCO1, FZD5, GAA, GABARAPL1, GABARAPL2, GADD45A, GADD45B, GALNT3, GALNT5, GALT, GAREM1, GARIN5A, GAS2L3, GAS6, GASK1B, GATA2, GBA1, GBE1, GBP1, GBP2, GCNT2, GCNT3, GDE1, GDF15, GDPD5, GEMIN4, GEMIN5, GEN1, GFPT1, GFPT2, GGCT, GINS1, GINS2, GINS4, GJA5, GJC1, GLB1, GLI2, GLI3, GLMP, GLYCTK, GM2A, GMNN, GNAO1, GNB1L, GNB3, GNG7, GNPNAT1, GNPTAB, GNPTG, GNS, GOLGA5, GOLGA7, GOLGA7B, GOLPH3L, GOPC, GP1BA, GPC1, GPC4, GPNMB, GPR107, GPR137B, GPR143, GPR155, GPR17, GPR176, GPR39, GPR87, GPRC5A, GPRC5B, GPRC5C, GRAMD1C, GREB1, GREM1, GRIN2C, GRK3, GRN, GRWD1, GSDMB, GSDMD, GSK3B, GSN, GSTM2, GSTM3, GSTM4, GTF2H4, GTSE1, GUK1, GXYLT2, H1-0, H1-1, H1-10, H1-2, H1-3, H1-4, H1-5, H2AC11, H2AC12, H2AC13, H2AC14, H2AC15, H2AC16, H2AC17, H2AC20, H2AC21, H2AC4, H2AC6, H2AC7, H2AC8, H2AJ, H2AX, H2AZ1, H2BC11, H2BC12, H2BC13, H2BC14, H2BC15, H2BC17, H2BC18, H2BC21, H2BC3, H2BC5, H2BC9, H3-3B, H3C1, H3C10, H3C11, H3C12, H3C13, H3C2, H3C3, H3C4, H3C6, H3C7, H4C1, H4C13, H4C16, H4C2, H4C3, H4C4, H4C5, H4C6, H4C8, H4C9, HADHB, HAPLN3, HASPIN, HAT1, HAUS1, HAUS5, HAUS7, HAUS8, HBEGF, HBP1, HCN2, HCN4, HDAC2, HDAC7, HDAC9, HELLS, HEXA, HHAT, HHIPL1, HIRIP3, HJURP, HK2, HKDC1, HLA-DMA, HLA-E, HMBS, HMG20A, HMGA1, HMGB1, HMGB2, HMGCL, HMGN2, HMMR, HMOX1, HMSD, HNRNPA1, HNRNPA2B1, HNRNPA3, HNRNPAB, HNRNPD, HNRNPF, HNRNPH1, HNRNPL, HNRNPM, HNRNPR, HNRNPU, HOGA1, HOMER2, HOXA2, HOXA3, HOXA5, HOXB2, HOXB4, HOXB6, HOXB9, HPRT1, HPSE, HRAS, HRH2, HRK, HS3ST3A1, HS6ST2, HSD11B1L, HSD17B2, HSD17B6, HSD17B7, HSPA14, HSPA2, HSPB2, HSPB3, HSPB7, HSPBP1, HSPG2, HTRA1, HUNK, HYAL1, HYLS1, IBA57, ICA1, ICAM1, ICAM5, ICOSLG, ID1, ID2, IDS, IDUA, IER3, IER5L, IFFO2, IFI27, IFI30, IFIH1, IFIT2, IFITM10, IFNGR1, IFRD1, IFRD2, IFT56, IGF2BP2, IGF2R, IGFBP5, IGFBP7, IGFLR1, IGIP, IGSF3, IL11RA, IL15, IL17RD, IL1A, IL1B, IL1R1, IL32, IL34, IL3RA, ILF2, ILF3, INAVA, INCENP, INF2, ING3, ING4, INHBA, INMT, INPP5B, INSYN2B, INTS7, INTS9, IPO4, IQCK, IQGAP3, IQSEC2, IRF6, IRX3, ISCU, ITFG1, ITFG2, ITGA1, ITGA11, ITGAV, ITGB1, ITGB2, ITGB4, ITGB5, ITIH3, ITIH5, ITM2B, ITPKB, ITPR2, IVL, JADE1, JAK3, JAM2, JAZF1, JMY, JRK, JUP, KANSL2, KATNB1, KAZALD1, KCNC3, KCNC4, KCND3, KCNG1, KCNIP1, KCNJ12, KCNK15, KCNK5, KCNMB4, KCNN1, KCNN2, KCNQ4, KCNQ5, KCNT2, KCP, KCTD12, KCTD14, KCTD3, KDELR3, KHDC1, KHDRBS3, KIAA0513, KIAA1217, KIAA1549L, KIAA1958, KIF11, KIF13B, KIF14, KIF15, KIF18A, KIF18B, KIF20A, KIF20B, KIF22, KIF23, KIF24, KIF26A, KIF26B, KIF2C, KIF3C, KIF4A, KIFC1, KIRREL3, KIZ, KLF2, KLF5, KLF6, KLHDC4, KLHDC8B, KLHL23, KLHL24, KLHL36, KLHL5, KMO, KNDC1, KNL1, KNSTRN, KNTC1, KPNA2, KRABD1, KREMEN1, KRTAP2-3, L1CAM, L3MBTL3, LACTB2, LAMA1, LAMA3, LAMB3, LAMC2, LAMC3, LAPTM4A, LARP6, LAYN, LBH, LBR, LCORL, LCTL, LDAF1, LDB3, LDHD, LDLRAD2, LDLRAD3, LEPR, LEPROT, LGALS3, LGALS3BP, LGMN, LHPP, LHX4, LIF, LIFR, LIG1, LIN9, LIPA, LIPE, LIPH, LITAF, LLGL2, LMBRD1, LMCD1, LMF1, LMNB1, LMNB2, LMO7, LMOD1, LONRF2, LOXL2, LOXL4, LPAR5, LRFN1, LRFN3, LRG1, LRIG1, LRP1, LRP10, LRP8, LRRC2, LRRC3, LRRC32, LRRC58, LRRC7, LRRC73, LRRC8A, LRRC8C, LRRCC1, LRRN2, LSM7, LSMEM2, LTB4R, LTB4R2, LTBP1, LTBP2, LTBP3, LTV1, LY75, LY75-CD302, LY96, LYAR, LYNX1, LYPD1, LYPD6, LYRM9, LZTS1, LZTS3, MACROH2A2, MAD2L1, MAF, MAGED2, MAGOH, MAGOHB, MAK16, MALL, MAMDC2, MAMLD1, MAN1A1, MAN1B1, MAN1C1, MAN2A2, MAN2B1, MAN2B2, MANBA, MAP1A, MAP1B, MAP1LC3A, MAP1LC3B, MAP2, MAP3K5, MAP3K6, MAP3K7CL, MAP3K9, MAPK13, MAPK8IP2, MAPK8IP3, MAPRE3, MARCHF2, MARCKSL1, MARK4, MAST3, MASTL, MAT2A, MATCAP2, MATK, MBD3, MBNL2, MBNL3, MCAM, MCC, MCM10, MCM2, MCM3, MCM4, MCM5, MCM6, MCM7, MCM8, MCMBP, MCUB, MDC1, MDN1, MED16, MED30, MEDAG, MEF2A, MEGF9, MEI1, MEIS1, MEIS2, MELK, MELTF, MEST, METTL4, MEX3D, MFAP5, MFGE8, MFRP, MFSD11, MFSD2A, MFSD6, MGAM, MGAT4B, MGAT5B, MGP, MICOS10-NBL1, MIER3, MINAR1, MINK1, MIS18A, MIS18BP1, MITF, MKI67, MLH1, MLLT11, MME, MMP11, MMP14, MMP15, MMP2, MMP24, MMP24OS, MMRN2, MMS22L, MN1, MOB3C, MORN4, MOSPD1, MOV10, MOV10L1, MOXD1, MPHOSPH9, MPLKIP, MPZL2, MPZL3, MR1, MRAS, MRC2, MRGPRE, MRNIP, MRPL11, MRPL12, MRPL16, MRPL27, MRPL58, MRS2, MRTO4, MSANTD2, MSLN, MT-ATP6, MT-ATP8, MT-CO1, MT-CO2, MT-CYB, MT-ND1, MT-ND2, MT-ND3, MT-ND4, MT-ND4L, MT-ND5, MT-ND6, MT2A, MTA2, MTAP, MTBP, MTFR2, MTG1, MTMR11, MUC3A, MXD4, MXRA5, MXRA7, MYBL2, MYH10, MYH14, MYH9, MYO15B, MYO19, MYO1D, MYO1E, MYO5B, MYO7B, MYOF, MYOZ1, MYOZ2, MYPN, N4BP2, NAA15, NAA16, NAA25, NAA40, NAAA, NABP1, NABP2, NACAD, NALCN, NANOS1, NARS2, NASP, NAT10, NATD1, NBL1, NBR1, NCAPD2, NCAPD3, NCAPG, NCAPG2, NCAPH, NCAPH2, NCOA5, NCR3LG1, NCSTN, NDC1, NDC80, NDOR1, NDRG1, NDRG3, NDRG4, NECAP2, NEDD1, NEDD9, NEIL3, NEK2, NEK4, NEK7, NEK9, NEMP1, NEMP2, NEU1, NEURL1B, NEURL3, NEXMIF, NFASC, NFE2L1, NFIB, NFIL3, NFKBIL1, NHS, NHSL1, NIN, NIPAL2, NIPAL3, NLGN1, NLRC5, NME1, NOC4L, NOL11, NOL3, NOL9, NOLC1, NOP2, NOP56, NOP58, NOTCH3, NOX1, NOXO1, NPAS2, NPPB, NPR2, NPTX2, NPTXR, NQO1, NR1D1, NR2F2, NR4A1, NRARP, NRAS, NRBF2, NRF1, NRGN, NRM, NRP1, NSD2, NSL1, NSMCE4A, NSMF, NT5C, NT5DC2, NT5DC3, NT5DC4, NTF3, NTN3, NUCLEOLIN, NUDCD1, NUDT8, NUF2, NUP107, NUP153, NUP155, NUP160, NUP188, NUP205, NUP210, NUP35, NUP50, NUP54, NUP58, NUP62, NUP85, NUP88, NUPR1, NUSAP1, NYAP1, NYAP2, OAS2, OAS3, ODAD2, ODC1, OGG1, OLFML1, OLFML2A, OLFML2B, OPN3, OPTN, ORAI3, ORC1, ORC2, ORC5, ORC6, ORMDL3, OSBP2, OSMR, OSR1, OSTF1, P2RX4, P2RX5, P2RX7, P3H2, P4HA2, P4HA3, PA2G4, PABIR2, PABPC1L, PABPN1, PACS1, PADI2, PAG1, PAGR1, PAICS, PAK1IP1, PALM, PAM, PANX2, PAPPA, PAQR4, PARD6G, PARPBP, PASK, PAXBP1, PBK, PBXIP1, PCBP3, PCDH7, PCDHB9, PCLAF, PCMTD1, PCNA, PCNT, PCSK1N, PCYOX1, PDCD4, PDE11A, PDE4DIP, PDE7A, PDIA5, PDK4, PDLIM1, PDLIM3, PDLIM4, PDS5B, PDSS1, PDZD7, PDZK1IP1, PEA15, PEDS1, PEG10, PERP, PEX6, PEX7, PFAS, PFKFB2, PGAP6, PGBD1, PGM2L1, PGM5, PGPEP1, PGRMC2, PHACTR2, PHETA1, PHF1, PHF11, PHF19, PHF21A, PHF5A, PHGDH, PHIP, PHKA1, PHLDA1, PHLPP1, PHLPP2, PHTF2, PIF1, PIGW, PIGZ, PIK3C2B, PIK3IP1, PIK3R2, PILRB, PIM1, PIMREG, PINK1, PIP4P2, PJA2, PKD1L1, PKD1L2, PKMYT1, PKN3, PLA2G12A, PLA2G15, PLA2G4C, PLA2R1, PLAAT3, PLAAT4, PLAGL1, PLAT, PLAU, PLBD2, PLCB3, PLCB4, PLCD3, PLCG2, PLD1, PLD3, PLEKHB1, PLEKHH2, PLEKHM1, PLIN2, PLIN4, PLK1, PLK4, PLOD1, PLPP1, PLPPR3, PLSCR4, PLTP, PLXNA2, PLXNA3, PLXND1, PM20D2, PMEL, PML, PNKD, PNMA3, PNMA8A, PNPLA7, PNRC1, POC1A, PODXL2, POFUT2, POGLUT3, POLA1, POLA2, POLD1, POLD2, POLD3, POLD4, POLE, POLE4, POLQ, POLR1B, POLR2D, POMZP3, PON2, POP1, POP5, PPARA, PPAT, PPFIA3, PPIH, PPM1G, PPM1H, PPM1J, PPM1K, PPME1, PPP1CA, PPP1R12B, PPP1R3C, PPP2R5B, PRC1, PRDM11, PRDM5, PRELP, PREX1, PRICKLE2, PRIM1, PRIM2, PRKAA2, PRKAB2, PRKDC, PRMT3, PRMT6, PRNP, PROM2, PRPF38A, PRPF8, PRPS2, PRR11, PRR22, PRR3, PRR36, PRR9, PRRG1, PRTFDC1, PRUNE2, PSAP, PSD2, PSG1, PSG2, PSG6, PSG9, PSMA3, PSMC3, PSMC3IP, PSMD1, PSMD11, PSPC1, PSRC1, PSTPIP1, PSTPIP2, PTBP1, PTGDS, PTGER4, PTMA, PTPN1, PTPN22, PTPRJ, PTPRM, PTPRU, PTPRZ1, PTTG1, PUS10, PUS7, PXDC1, PXMP2, QPRT, QSER1, QSOX1, QTMAN, QTRT2, R3HDM1, RAB11FIP1, RAB11FIP4, RAB11FIP5, RAB22A, RAB27B, RAB31, RAB38, RAB3A, RAB40B, RAB4A, RAB5B, RAB6B, RABAC1, RABGAP1L, RABL6, RAC2, RACGAP1, RAD21, RAD51, RAD51AP1, RAD51C, RAD54B, RAD54L, RAD9A, RALGAPA2, RANBP1, RAP1GAP, RAPGEF3, RAPGEF6, RASD2, RASSF3, RASSF4, RASSF9, RAVER1, RBBP7, RBBP8, RBL1, RBM12, RBM14, RBM14-RBM4, RBM28, RBM4, RBM43, RBMX, RBMXL1, RBPMS, RCAN2, RCAN3, RCC1, RCN1, RECK, RECQL4, REEP2, REEP5, REEP6, RELN, RETREG1, RETSAT, REXO2, RFC2, RFC3, RFC4, RFC5, RFLNA, RFTN1, RFWD3, RGL1, RGS11, RGS14, RGS4, RGS5, RGS7, RHBDD1, RHBDD2, RHBDF2, RHNO1, RHOBTB1, RHPN2, RIF1, RILP, RILPL1, RIMS4, RIN1, RIOK3, RIPK3, RMI1, RMI2, RNASE4, RNASEH2A, RND3, RNF125, RNF138, RNF14, RNF150, RNF168, RNF208, RNF39, RNF43, RNF44, RNFT2, ROBO1, RORA, RPA3, RPAP2, RPF2, RPL22L1, RPS6KA4, RRAGD, RRAS, RRM1, RRM2, RRM2B, RRP1, RRP36, RRP9, RRS1, RSBN1L, RSPH3, RTEL1, RTKN2, RTL5, RTL8C, RTN2, RTN4, RUNDC3A, RUNX2, RUVBL2, S100A1, S100A11, S100A13, S100A4, S1PR1, S1PR2, SAA1, SAA2, SAA2-SAA4, SAAL1, SAC3D1, SACK1A, SACK1D, SAE1, SALL2, SAMD12, SAMD4A, SAMD4B, SANBR, SAPCD2, SARAF, SASS6, SAT1, SATB1, SAXO6, SCAMP5, SCD5, SCLT1, SCLY, SCML2, SCN1B, SCNN1A, SCNN1D, SCO1, SDC4, SDF2L1, SDK1, SEC16B, SEC24D, SECISBP2, SEH1L, SELENOI, SELENOM, SELENOP, SELENOW, SEMA3C, SEMA3E, SEMA4A, SEMA5A, SEMA6B, SEMA7A, SENP1, SEPHS1, SERHL2, SERINC1, SERINC2, SERINC4, SERINC5, SERPINB8, SERPINE1, SERPINE2, SERPING1, SERTAD1, SERTAD4, SESN1, SESN2, SESN3, SEZ6L2, SFN, SFPQ, SFRP1, SFXN2, SGCE, SGO1, SGO2, SH3BGRL, SH3GL3, SH3PXD2B, SH3RF2, SH3RF3, SHANK1, SHANK2, SHC2, SHCBP1, SHCBP1L, SHISAL1, SHMT1, SHROOM3, SIM2, SIN3B, SIVA1, SKA1, SKA2, SKA3, SKP2, SLAMF7, SLC12A2, SLC12A8, SLC15A3, SLC16A4, SLC17A5, SLC17A7, SLC19A1, SLC1A1, SLC1A3, SLC20A1, SLC22A15, SLC22A17, SLC22A5, SLC25A10, SLC25A13, SLC25A15, SLC25A20, SLC25A27, SLC25A5, SLC28A3, SLC29A4, SLC2A10, SLC2A11, SLC2A12, SLC31A1, SLC31A2, SLC33A1, SLC35G2, SLC37A1, SLC39A11, SLC39A13, SLC3A2, SLC40A1, SLC41A2, SLC43A2, SLC43A3, SLC44A3, SLC45A2, SLC48A1, SLC49A4, SLC52A3, SLC67A1, SLC6A17, SLC6A8, SLC7A1, SLC7A2, SLC7A8, SLC9A3, SLC9A7, SLC9B2, SLCO4A1, SLF1, SLFN11, SLFN13, SLFN5, SLFNL1, SLIT3, SLPI, SLX9, SMAD3, SMAD6, SMARCA1, SMARCA5, SMC1A, SMC2, SMC3, SMC4, SMIM1, SMIM10L2A, SMIM10L2B, SMIM14, SMPD1, SMPD3, SMTN, SNAI3, SNCG, SNRNP40, SNRPD1, SNRPE, SNRPF, SNRPG, SOCS3, SOD2, SOX11, SOX9, SP100, SP3, SPAG5, SPARC, SPATA18, SPC24, SPC25, SPDL1, SPIN4, SPINT1, SPINT2, SPOCK2, SPP1, SPRYD3, SPTLC3, SPTSSA, SQSTM1, SRBD1, SRGAP3, SRPX, SRPX2, SRRT, SRSF1, SRSF10, SRSF2, SRSF3, SRSF7, SSNA1, SSPN, SSRP1, SSTR1, ST3GAL4, ST3GAL5, ST3GAL6, ST6GAL1, ST6GALNAC2, ST6GALNAC5, ST7L, STAB1, STAC, STAG1, STAG3, STAMBPL1, STAP2, STAT1, STIL, STIM1, STK32B, STK32C, STK39, STMN3, STOML1, STON1, STON1-GTF2A1L, STON2, STPG1, STS, STX12, STX7, STXBP1, STXBP6, SUGCT, SULF2, SUMF1, SUPT16H, SUSD5, SUSD6, SUV39H1, SUV39H2, SVIL, SVIP, SYCP2, SYNCRIP, SYNE2, SYNE3, SYNGR1, SYNGR2, SYNGR3, SYNPO, SYNPO2, SYT16, SYT7, TACC3, TAF1A, TAF1C, TAF3, TAGAP, TAPBP, TARBP2, TARDBP, TBC1D17, TBC1D2B, TBC1D8B, TBC1D9, TBX18, TCEA2, TCERG1, TCF19, TCF7, TCN2, TCOF1, TCP11L2, TEAD4, TECPR2, TEF, TELO2, TENM2, TENM4, TENT5C, TERT, TET3, TEX10, TEX15, TFAM, TFAP4, TFDP1, TFDP2, TFPI, TFPI2, TGFA, TGFB2, TGFBI, TGFBR1, TGFBR2, THAP12, THBS1, THBS2, THBS3, THNSL2, THOC1, THOP1, TICRR, TIMELESS, TIMM13, TIMM21, TIMM8B, TIMP2, TIMP3, TINAGL1, TIPE1, TIPIN, TK1, TK2, TLCD2, TLE2, TLNRD1, TLR2, TLR4, TM2D1, TMA16, TMBIM1, TMC3, TMC6, TMCC1, TMCC2, TMCC3, TMCO6, TMED3, TMEM132A, TMEM144, TMEM150A, TMEM151A, TMEM154, TMEM167B, TMEM178A, TMEM178B, TMEM185A, TMEM187, TMEM192, TMEM201, TMEM217, TMEM220, TMEM229B, TMEM265, TMEM40, TMEM59, TMEM63B, TMEM63C, TMEM74B, TMEM79, TMEM86A, TMEM8B, TMOD1, TMOD2, TMPO, TMPRSS3, TMPRSS9, TMTC4, TNFAIP2, TNFRSF13C, TNFRSF21, TNFRSF9, TNFSF4, TNPO1, TNS2, TOE1, TOMM40, TONSL, TOP2A, TOP3A, TOPBP1, TOR3A, TP53INP1, TP53INP2, TP73, TPCN1, TPM1, TPP2, TPPP, TPRG1L, TPRKB, TPST2, TPX2, TRA2A, TRA2B, TRABD2B, TRAF1, TRAF3IP2, TRAF6, TRAIP, TRERF1, TREX1, TREX2, TRIM16, TRIM28, TRIM29, TRIM4, TRIM59, TRIM69, TRIP13, TRIQK, TRMU, TRO, TROAP, TRPV2, TRRAP, TSC22D1, TSC22D3, TSKU, TSPAN10, TSPAN12, TSPAN13, TSPAN15, TSPAN33, TSPAN9, TSPYL4, TTC3, TTC39B, TTC7B, TTC9, TTF2, TTI2, TTK, TTLL1, TTLL3, TTLL7, TTYH2, TUBA1B, TUBB4B, TUBG2, TUBGCP3, TUSC1, TVP23C-CDRT4, TXNDC16, TXNIP, TXNL4B, TYMS, U2AF2, UBASH3B, UBE2C, UBE2E2, UBE2H, UBE2L6, UBE2N, UBE2S, UBE2T, UBL3, UBR7, UGCG, UHRF1, ULBP1, ULBP2, ULK1, ULK3, UNC5B, UPB1, UPK3B, URB2, USP1, USP13, USP16, USP37, USP40, USP54, UST, UTP14A, UTP15, UTP20, VAMP1, VAMP4, VAMP8, VANGL1, VAT1, VCAM1, VDR, VGLL4, VLDLR, VPS41, VPS53, VRK1, VSTM2L, VTN, VWA5A, VWA7, WASL, WBP2, WDFY2, WDHD1, WDR4, WDR45, WDR62, WDR76, WDR86, WDR90, WFS1, WIPF3, WIPI1, WNK2, WNT2B, WNT5A, WNT7B, WRN, WSB1, XPO1, XRCC2, XRCC5, XRCC6, XYLT1, XYLT2, YPEL2, YPEL3, YPEL4, YPEL5, ZBED3, ZBTB12, ZBTB17, ZBTB18, ZBTB4, ZBTB46, ZBTB47, ZC3H6, ZCCHC24, ZDHHC1, ZDHHC11, ZDHHC21, ZDHHC6, ZDHHC9, ZEB2, ZER1, ZFAND3, ZFP36L1, ZFP36L2, ZFYVE1, ZFYVE27, ZFYVE28, ZGRF1, ZHX2, ZMAT3, ZNF100, ZNF106, ZNF107, ZNF180, ZNF22, ZNF25, ZNF276, ZNF277, ZNF300, ZNF326, ZNF331, ZNF33B, ZNF35, ZNF354A, ZNF365, ZNF367, ZNF391, ZNF395, ZNF43, ZNF449, ZNF467, ZNF469, ZNF471, ZNF473, ZNF486, ZNF507, ZNF511, ZNF519, ZNF541, ZNF551, ZNF554, ZNF555, ZNF587B, ZNF618, ZNF641, ZNF660, ZNF662, ZNF672, ZNF681, ZNF695, ZNF714, ZNF724, ZNF726, ZNF738, ZNF774, ZNF83, ZNF85, ZNF862, ZNF90, ZNF91, ZNF93, ZNHIT3, ZP3, ZSCAN12, ZSCAN16, ZWILCH, ZWINT
